Gene lists read by software from the paper's tables and supplementary files (Rummagene). Names were converted to human gene symbols, whatever the organism studied; row order is not kept.

Genes (31): ACTL6B, ANXA11, EEF1A2, GABBR2, GABRB2, GABRB3, GABRG2, GRIA2, GRIN1, GRIN2B, HCN1, HDAC4, HDAC8, HECW2, HNRNPH2, IQSEC2, JMJD1C, KCNA2, KCNB1, KCNQ2, KIF4B, MEF2C, MEIS2, NTNG1, RHOBTB2, SCN1A, SCN2A, SCN8A, SLC35A2, SLC6A1, STXBP1
Column: genes-12-01157.nxml--GENE_Function_Name
Caption: clinical diagnoses within the RSS and a number of included cases are listed in **Table 3**  Genes reviewed in this paper, with associated OMIM disorders, inheritance, reported clinical diagnoses within the Rett syndrome spectrum, number of patients and reference. As per OMIM nomenclature, the symbol “#” before a number indicates a descriptive entry (a phenotype), while “*” indicates a geneDE/EE GenesSynapsisSynaptic Vesicle CycleSTXBP1Ion ChannelsSCN1ASCN2ASCN8AKCNB1KCNQ2HCN1KCNA2ReceptorsGABRB2GABRG2GABRB3GABBR2GRIA2GRIN1GRIN2BTransportersSLC6A1SLC35A2Transcription Factors/Chromatin Modulation PathwaysMEF2CACTL6BHDAC4HDAC8MEIS2UbiquitinationRHOBTB2HECW2Axon GuidanceNTNG1ID + E GenesIQSEC2HNRNPH2EEF1A2JMJD1CTo Be Further EvaluatedANXA11KIF4BRRN3

Paper: PMC8394997
